Paper: PMC6281067
Source: Rummagene, which extracts columns of genes from supplementary tables. Genes are given as human symbols even where the study used another organism, and not in the table's order.

Column: IJBMS-21-1020.nxml--Unnamed_0
Caption: from 40 adult mice 30 of which were treated with DHEA as shown in **Table 1**  Number of retrieved oocytes in the study groupsG1G2G3G4G5G6G7G8
Genes (6): BAG6, C6orf47, CLIC1, GPANK1, MSH5, PRB3
